Paper: PMC9189420
Source: Rummagene, which extracts columns of genes from supplementary tables. Genes are given as human symbols even where the study used another organism, and not in the table's order.

Column: CTM2-12-e851-s004.xlsx-Suppl_Table_6-Unnamed_3
Caption: and an explanation of each subscore can be found in Supporting Information and Table **S1**  Supplemental Table 1 Detailed scoring system: diet score was assessed using Food Frequency Questionnaire (FFQ) information; favourable food intake got decreased scoring points with increased frequency, and unfavourable food intake reached higher scores with regular consumption (high diet scores indicate unhealthy nutrition intake). Physical activity was rated via activity categories and MET‐min/week divided into quartiles, counted by the Short‐Form International Physical Activity Questionnaire (SF‐IPAQ, less active means higher scores). Smoking assessment is based on actual smoking status and information about pack years (higher nicotine consumption means higher scores). Alcohol consumption was considered harmful by the cut‐offs based on Deutsche Gesellschaft für Ernährung (DGE) recommendations (exceeded consumption means higher scores)Supplemental Table 2 Study characteristics of the subgroups: phenotypic data are described for discovery and validation cohort subjects within the healthy (≤5th percentile) and unhealthy (≥95th percentile) living extreme subgroups as the mean ± standard deviation (SD)Supplemental Table 3 Self‐designed primer sequences: self‐designed primer sequences were used to validate candidate CpGs (F2R like thrombin or trypsin receptor 3 [F2RL34] and retinoic acid receptor alpha [RARA]) with the pyrosequencing technique based on the PyroMark Q24 platformSupplemental Table 4 All lifestyle‐specific differentially methylated regions (DMRs): overview of all significant (minimum smoothed FDR <5%) DMRs of the healthy versus unhealthy lifestyle analysisSupplemental Table 5 Lifestyle‐specific KEGG pathway enrichment analysis: KEGG pathway overrepresentation analysis for differentially methylated regions (DMRs) from the healthy versus unhealthy lifestyle score analysis. All significant DMRs were included. Enrichment p‐values were adjusted using Benjamini–Hochberg correction, and FDR <5% was considered statistically significantSupplemental Table 6 Differentially methylated regions (DMRs) of the lifestyle subscores: overview of all significant DMRs of the healthy versus unhealthy lifestyle analysis including individual adjustments for confounders (body mass index [BMI] and age) and all subscores (diet, physical activity [PA], smoking and alcohol)Supplemental Table 7 Lifestyle‐specific differentially methylated regions (DMRs) after smoking adjustment: overview of all significant DMRs from the healthy versus unhealthy lifestyle analysis with a minimum smoothed FDR <5% after additional adjustment for smoking score are shownSupplemental Table 8 All lifestyle‐specific differentially methylated positions (DMPs): overview of all statistically significant (adj. p‐value < .05) DMPs from the healthy versus unhealthy lifestyle study are given. Our selected candidates (F2R like thrombin or trypsin receptor 3 [F2RL34] and retinoic acid receptor alpha [RARA])  [...]
Genes (1479): AACS, AADAT, AAGAB, AARS2, ABAT, ABCA2, ABCB1, ABCC9, ABCG4, ABHD14B, ABHD15, ABHD16A, ABO, ABR, ACAN, ACER3, ACSF3, ACTC1, ACVR1, ACYP1, ADAM19, ADAMTS18, ADAMTS3, ADAMTSL1, ADAMTSL4, ADAP1, ADARB1, ADARB2, ADAT2, ADCY1, ADCY7, ADD2, ADGB, ADGRA1, ADGRB1, ADGRB2, ADGRG1, ADH1C, ADIRF, ADORA1, ADORA2A, ADORA2B, ADORA3, ADPRM, ADPRS, AFAP1L1, AFP, AGAP1, AGAP2, AGFG2, AGMAT, AGPAT1, AGPAT3, AGRN, AGXT, AHCYL2, AHRR, AIMP2, AIRE, AJAP1, AK1, AKAP10, AKAP7, AKR7L, ALAS1, ALDH5A1, ALK, ALKAL1, ALOXE3, ALPL, ALPP, AMACR, AMD1, AMDHD1, AMOTL1, ANK1, ANKDD1A, ANKFY1, ANKRD39, ANKRD50, ANKRD9, ANPEP, ANXA4, AP1M2, AP2A1, AP2M1, AP5Z1, APBB1, APC, APMAP, APOB, APOBEC1, AQP1, AQP5, ARHGAP12, ARHGAP24, ARHGEF10, ARHGEF10L, ARHGEF33, ARHGEF7, ARL2, ARL6IP1, ARMH1, ARMH3, ARMH4, ARPP19, ARSA, ARSI, ARTN, ASB2, ASIC4, ASPG, ASPSCR1, ATF6B, ATL2, ATP10A, ATP5ME, ATP5PD, ATP5PF, ATRIP, ATXN3, AVPR1B, AXIN1, B3GALT5, B3GAT1, BACE2, BAHCC1, BAIAP2, BAIAP2L2, BAZ2B, BBS4, BCL2L1, BCL2L14, BDNF, BEND7, BICDL2, BIK, BIN2, BIVM, BLCAP, BMP4, BMP6, BMP7, BNIPL, BOC, BOLL, BRD2, BRF1, BRI3BP, BRME1, BRPF1, BSND, BTBD9, BTD, BUD31, BZW1, C10orf67, C12orf42, C14orf132, C14orf93, C15orf62, C19orf67, C19orf84, C1QL4, C1QTNF8, C1orf159, C1orf53, C1orf74, C1orf94, C2, C2CD2, C2CD2L, C3, C3orf62, C4orf46, C5orf24, C6orf47, C7orf57, C8orf33, C8orf34, C8orf48, CA11, CA13, CA4, CACNA1D, CACNA1G, CACNA1H, CACNA2D4, CACNG6, CADM2, CADPS, CADPS2, CALN1, CAMK1G, CAPN15, CAPN5, CAPSL, CARD19, CARF, CARHSP1, CARS2, CASP7, CAST, CASZ1, CATSPERD, CATSPERT, CAV3, CBFA2T3, CBX4, CCDC134, CCDC137, CCDC141, CCDC149, CCDC28B, CCDC85C, CCHCR1, CCL2, CCL27, CCN1, CCND1, CCNF, CCRL2, CCT6A, CD151, CD1A, CD1E, CD226, CD247, CD38, CD40, CD47, CD48, CD59, CD8A, CD9, CDC34, CDC42BPB, CDC42SE1, CDC50A, CDC73, CDH23, CDH26, CDH4, CDH5, CDH8, CDK14, CDK6, CDKN1A, CDKN1C, CDKN2A, CDX1, CDYL, CEACAM18, CEBPE, CECR2, CELF3, CELF4, CENPS, CENPT, CEP120, CEP128, CEP131, CEP78, CERS4, CERT1, CES1, CFAP184, CFAP44, CFAP46, CFAP77, CFAP92, CFAP99, CGGBP1, CHD5, CHD8, CHFR, CHIT1, CHLSN, CHRD, CHRM3, CHRNB2, CHST1, CHST13, CHST8, CHTF8, CHURC1, CIART, CIB4, CIRBP, CISH, CITED2, CLDN11, CLDN19, CLDN7, CLEC14A, CLEC3B, CLMB, CLN6, CLU, CLUH, CMIP, CNFN, CNGA1, CNMD, CNN3, CNRIP1, CNTN5, COG2, COL11A2, COL21A1, COL5A1, COL5A3, COL9A1, COL9A3, COLEC11, COP1, COQ4, CORO1B, COTL1, CPLX2, CPNE9, CPSF1, CPSF2, CPZ, CR1L, CRABP2, CRACD, CRACDL, CRIPT, CRLF1, CRLF3, CRMP1, CRTC1, CRYZ, CSMD3, CSNK1G2, CTBP2, CTDP1, CTIF, CTNNA2, CTNNBIP1, CTPS1, CTSG, CTSZ, CTTNBP2, CUEDC1, CUL4A, CUX1, CUX2, CYB5R3, CYBA, CYBC1, CYGB, CYP19A1, CYP1A1, CYP20A1, CYP24A1, CYP26A1, CYP2E1, CYP4V2, CYREN, CYRIB, DAB1, DAPK1, DAPK3, DAXX, DBNDD2, DCAF4, DCLK2, DCLRE1A, DCLRE1C, DCPS, DCTN2, DCUN1D4, DDAH2, DDIT4L, DEDD, DEDD2, DEF8, DEFA4, DEFA6, DEK, DENND2D, DES, DGKA, DGUOK, DHX16, DHX58, DIPK2A, DIS3, DLC1, DLEU7, DLG2, DLGAP1, DLL1, DLL4, DMRT1, DNAH1, DNAH10, DNAH12, DNAH3, DNAI1, DNAJA4, DNAJC14, DNAJC9, DNMT3A, DNPEP, DNTTIP1, DOCK1, DOK1, DOK4, DOP1B, DPF1, DPH2, DPM1, DPM2, DPP6, DPYSL2, DRC7, DSC3, DUSP7, E2F8, EBF4, ECHS1, EDARADD, EDEM2, EEF1A2, EEF1G, EFCAB14, EFCAB7, EFCC1, EGLN1, EGR3, EHMT2, EIF2B2, EIF3F, EIF4E3, EIF4G1, ELOA, ELOC, EME2, EMILIN2, EMP2, EN1, ENC1, ENO3, ENTPD2, ENTREP2, EPB41L3, EPB41L4A, EPC1, EPHA5, EPHB3, EPHB4, EPHX3, EREG, ERGIC3, ERICH1, ERICH6B, ESPNL, ESR2, ESRP2, ETS2, ETV4, EVI5L, EXOC6, EYA4, EZR, F2RL3, F3, FABP3, FAH, FAM110C, FAM114A1, FAM124B, FAM135A, FAM13A, FAM13B, FAM149A, FAM167A, FAM171A1, FAM174B, FAM178B, FAM184A, FAM53A, FAM76A, FAM78B, FAM90A1, FANCF, FAXDC2, FBN2, FBRSL1, FBXL16, FBXO17, FBXO27, FCN2, FDFT1, FDX1, FERD3L, FEZ2, FGF3, FGF5, FHOD1, FIGLA, FIRRM, FKBP1B, FLNC, FLOT1, FMNL3, FMOD, FN3KRP, FNDC5, FOXA1, FOXI3, FOXRED2, FPGS, FPR2, FRAS1, FREM2, FRMD4A, FRMD8, FSCN2, FSTL5, FURIN, FXYD1, FXYD2, FXYD6, G2E3, G3BP1, GABBR1, GABBR2, GABRA1, GABRA2, GABRB1, GABRB2, GADD45A, GAK, GAL3ST1, GALNT9, GALNTL6, GALR2, GAREM1, GAS2, GATAD1, GCLC, GDF10, GEMIN7, GET4, GFI1, GHR, GIPC1, GJB7, GJC2, GLI3, GLRX5, GLT8D2, GLTPD2, GM2A, GMDS, GML, GNA15, GNAO1, GNAS, GNG11, GNG7, GNMT, GOLGA3, GOLIM4, GP2, GP5, GP6, GPC5, GPC6, GPR139, GPR153, GPR19, GPR21, GPR83, GPRC5C, GRAMD2B, GRAMD4, GRB7, GRHL3, GRIA4, GRID2, GRIK2, GRIN2A, GRIN2B, GRM2, GRP, GSDME, GSN, GUCY2D, GULP1, GYPC, H2AC15, H2AX, H2BC13, H2BC3, H4C5, HACD3, HAP1, HAUS2, HAUS6, HBG2, HCLS1, HDAC11, HDAC4, HDGFL3, HECTD3, HECW1, HEXD, HGF, HHAT, HIC1, HIPK2, HIVEP3, HK3, HLA-A, HLA-B, HLA-DPA1, HLA-E, HLA-F, HLA-G, HLCS, HLF, HLTF, HMGA2, HMGN3, HMHB1, HNF4A, HOPX, HOXA10, HOXA2, HOXA3, HOXC12, HOXC4, HR, HRH1, HS3ST3B1, HSD11B2, HSD17B11, HSD17B8, HSPD1, HTR1B, HTR4, HTRA4, HYI, ICE2, IFT140, IGF1R, IKZF3, IL12RB2, IL18, IL18R1, IL1RAP, IL31RA, IL36R, IL5RA, IL6, IL6R, INCA1, INPP4B, INPP5K, INSL3, INTS3, IQCE, IQCJ-SCHIP1, IQSEC1, IRF6, IRX2, IRX4, ISM1, ISM2, IST1, ITGA3, ITGAL, ITIH1, ITIH5, ITM2C, ITPK1, ITPRIP, JMJD7, JUNB, KBTBD12, KBTBD6, KCNA3, KCNH7, KCNIP4, KCNJ2, KCNJ4, KCNK10, KCNK15, KCNK5, KCNMA1, KCNN2, KCNQ1, KCNQ2, KCNQ4, KCTD1, KCTD12, KCTD2, KDM2B, KHDC1, KHSRP, KIAA0319L, KIAA0513, KIAA0825, KIAA1755, KIF3C, KIF5B, KIF5C, KIFC3, KITLG, KIZ, KLC2, KLF11, KLF13, KLF4, KLHDC8B, KLHL25, KLHL30, KLHL33, KRABD3, KRAS, KREMEN2, KRT75, KRTAP1-5, KSR1, L3MBTL1, LAIR2, LAMB3, LAMP5, LBX2, LCNL1, LCOR, LCT, LDB1, LDHA, LDHD, LDLRAD2, LETM1, LFNG, LHFPL7, LHX3, LIME1, LIMS1, LIN7A, LINGO2, LINGO3, LIPA, LIPE, LITAF, LMF1, LMNA, LMO3, LMO7, LORICRIN, LPCAT1, LRATD1, LRCOL1, LRP1, LRRC14, LRRC14B, LRRC2, LRRC25, LRRC27, LRRC59, LRRC74A, LTBP1, LY6E, LY75, LYNX1, LYPD6B, LYPD8, LYSMD4, LZTS2, MACROD2, MAD1L1, MAN2B1, MANEAL, MAP1A, MAP1S, MAP2K3, MAP4K5, MAPK15, MAPKBP1, MARCHF11, MAS1L, MAST4, MATK, MATN2, MATR3, MB, MBOAT7, MC5R, MCL1, MCM10, MCM5, MCM7, MCPH1, MDFI, MDFIC, MDM4, MED6, MEGF6, MEGF8, MEIS1, MEIS2, MELTF, MEPCE, MESP1, MFAP4, MFGE8, MGME1, MICA, MICB, MIDEAS, MINAR1, MIS18BP1, MLC1, MLF2, MLN, MME, MMP2, MNMIP1, MON2, MOV10, MPEG1, MRO, MROH6, MRPL23, MRPL48, MRPS22, MS4A13, MSH4, MSRA, MSX2, MTA1, MTCL3, MTF2, MTFP1, MTHFSD, MTIF3, MTSS1, MUC12, MUC4, MUCL3, MUTYH, MVB12A, MX1, MYCBP2, MYH11, MYL12B, MYO10, MYO1C, MYO1G, MYO7B, NAA16, NAALAD2, NACC2, NADK, NAE1, NANP, NAT14, NATD1, NCS1, NDN, NDRG4, NEBL, NECAP1, NEDD1, NFIB, NFIX, NFYC, NHERF4, NHSL1, NINJ2, NIT2, NKD2, NKX2-1, NKX3-2, NKX6-2, NLGN1, NLRC4, NLRP3, NMRK2, NOL4, NOPCHAP1, NOTUM, NPEPL1, NPNT, NPR1, NQO2, NR4A1, NR5A2, NRARP, NRBP2, NRL, NRM, NRP2, NRXN1, NRXN2, NSD1, NSMAF, NSUN2, NTNG2, NTRK1, NTRK3, NUCB2, NUDT14, NUDT8, NUMA1, NUP43, NXNL2, NXPH1, OAS2, OBP2A, OCA2, ODF2L, OLFM1, OLFML2A, OLIG3, OLR1, OPCML, OPRM1, OR4F6, OR5A1, OR6C3, OSBP2, OSBPL7, OTOF, OTUB1, OXT, P2RY11, P4HB, P4HTM, PACS2, PAIP2, PAN3, PAPLN, PAPSS2, PARD6G, PARP3, PARVB, PAX2, PAX5, PAX8, PBX3, PC, PCBP1, PCBP3, PCDH20, PCDH9, PCDHB11, PCDHB16, PCDHGA1, PCGF1, PCGF3, PCGF5, PCNP, PDE10A, PDE1B, PDE3B, PDE4D, PDE6B, PDE7B, PDE9A, PDLIM3, PDZRN3, PER1, PES1, PEX10, PEX14, PFKP, PHACTR1, PHACTR3, PHGDH, PHYHIPL, PI4KA, PI4KB, PIANP, PIERCE1, PIK3R5, PILRB, PIMREG, PIP4K2C, PIWIL2, PKIG, PKP3, PLAC9, PLAGL1, PLAGL2, PLBD1, PLBD2, PLCB3, PLCG1, PLCH2, PLEC, PLEKHG3, PLEKHG4B, PLEKHM3, PLPP2, PLPPR3, PLXDC2, PLXNA1, PLXNB2, PMAIP1, PNKD, PNLIPRP1, PNLIPRP2, PNMA1, PNPO, PODN, PODNL1, POFUT2, POLR1G, POLR2I, PON1, PON2, POPDC1, POU2F3, PPARG, PPFIA2, PPFIA3, PPFIBP2, PPL, PPP1R11, PPP1R14A, PPP1R42, PPP1R9A, PPP2R2A, PPP2R2B, PPP2R3C, PPP2R5C, PPT2, PRDM16, PRDM8, PREX2, PRKAG2, PRKAR1B, PRKAR2B, PRKCH, PRKCZ, PRLR, PRM2, PRNP, PRPF18, PRPH, PRR23C, PRSS23, PRSS27, PRUNE2, PSKH1, PSMA8, PSMB5, PSMB8, PSMB9, PSMG4, PSORS1C1, PTCRA, PTF1A, PTGES3L, PTGIS, PTK7, PTPRD, PTPRE, PTPRH, PTPRN2, PTPRS, PTTG1IP, PUM1, PUS10, QRICH1, QTMAN, RAB19, RAB21, RAB2A, RAB37, RAB40B, RAC2, RADIL, RALGPS1, RALYL, RAMP1, RAN, RAP1A, RAP2B, RAPGEF3, RARA, RASA3, RASGRP4, RASL11B, RASSF5, RASSF8, RBM15B, RBM24, RBM26, RBM42, RBM47, RBMS3, RBX1, RCC1, RCC2, RCCD1, RCN1, RD3, RECQL5, REEP2, RESF1, RESP18, RFX5, RGS12, RGS4, RHOF, RIMBP2, RIMS3, RING1, RIT1, RNF125, RNF144B, RNF175, RNF215, RNF39, RNF4, RNF43, ROBO1, ROBO3, RPH3AL, RPL34, RPL37, RPRD1B, RPRM, RPS13, RPS6KA2, RPSA, RPTOR, RREB1, RTKN, RTN1, RUFY4, RUNX1T1, RUNX2, RUNX3, RXRG, SACK1C, SAG, SALL3, SAMD11, SAXO4, SAXO5, SCAF11, SCAND3, SCARA5, SCART1, SCD5, SCGB1D4, SCN3B, SCN5A, SCN9A, SCRN1, SCRN2, SCRT2, SCUBE3, SDHAF3, SEC13, SEL1L3, SEMA4B, SEMA4C, SEMA6C, SEMA7A, SENP5, SEPTIN8, SEPTIN9, SERP2, SFRP1, SGCD, SGMS2, SGTA, SH2D3C, SH3TC1, SHANK2, SHD, SHE, SHISA3, SHISA9, SHROOM1, SIAH3, SIDT2, SIL1, SIM2, SIRPB2, SIX2, SKI, SKOR1, SLC10A2, SLC11A2, SLC15A4, SLC16A3, SLC19A1, SLC22A16, SLC24A3, SLC25A21, SLC25A44, SLC26A2, SLC27A1, SLC30A6, SLC32A1, SLC35B4, SLC35D2, SLC35F2, SLC35F6, SLC38A10, SLC38A2, SLC38A9, SLC39A10, SLC44A2, SLC4A4, SLC4A9, SLC52A3, SLC5A1, SLC67A1, SLC6A18, SLC6A7, SLC7A6, SLCO2A1, SLCO6A1, SLIT2, SMAD1, SMAD2, SMARCA4, SMIM24, SMIM3, SNAP23, SNED1, SNORC, SNPH, SNRPF, SNTG2, SNX29, SOCS3, SORBS1, SORBS2, SORCS1, SORCS2, SOSTDC1, SOX11, SOX21, SOX4, SPATA13, SPATA16, SPATC1, SPEG, SPHKAP, SPMIP4, SPSB1, SPSB4, SPTSSA, SRD5A3, SRSF10, SST, SSTR5, ST6GALNAC6, ST7, STAMBPL1, STARD13, STAT1, STEAP3, STK32C, STN1, STPG2, STPG4, STX1B, SUGP1, SULF2, SULT1C4, SYBU, SYK, SYN3, SYNPO, SYT6, SYT7, TACC3, TACR3, TAGLN3, TAL1, TAPBP, TARS1, TAS1R1, TAS1R2, TBC1D16, TBC1D30, TBX15, TBX2, TBX5, TCF25, TCF7, TCF7L2, TEKTL1, TENM3, TENM4, TENT2, TEX19, TEX30, TFAP2A, TFDP1, TFR2, TGFB2, THBS1, THRB, THSD4, THSD7A, TIAM2, TICAM1, TICAM2, TIGIT, TLCD5, TLR2, TM2D3, TMC2, TMCC1, TMEM100, TMEM101, TMEM108, TMEM196, TMEM225B, TMEM231, TMEM240, TMEM51, TMEM72, TMEM98, TMPRSS11E, TMPRSS3, TMPRSS6, TNFRSF11A, TNFSF4, TNFSF9, TNRC18, TNRC6C, TNS1, TNS3, TNXB, TOX3, TP73, TPBG, TPM2, TPPP3, TRABD2B, TRAF3, TRAF3IP2, TRAF4, TRAPPC9, TREML2, TRIL, TRIM15, TRIM27, TRIM55, TRIM7, TRPC3, TRPM5, TRPV5, TRPV6, TRRAP, TRUB1, TSPAN11, TSPAN17, TSPAN9, TSPEAR, TTC28, TTLL5, TTYH3, TUBB2A, TUBB4A, TUBGCP3, TULP1, UBAP2L, UBASH3B, UBE2E2, UBE2J2, UBE2N, UBE2T, UBTF, UBXN7, UFC1, UGGT2, ULK2, UNC13D, UNKL, UPK1B, UPP1, UQCRC2, USP12, USP43, UTS2, UXS1, VAC14, VASH1, VAV2, VDR, VEGFC, VENTX, VEPH1, VGLL4, VPS13D, VPS35L, VPS4B, VPS50, VSTM2A, VSTM2L, VWA1, VWDE, WDFY4, WDR36, WDR81, WDR88, WFDC1, WFIKKN2, WNT1, WNT2B, WNT5B, WSB2, WSCD2, WT1, WWC2, XKR5, XXYLT1, YWHAE, ZBTB10, ZBTB16, ZBTB38, ZBTB46, ZBTB8A, ZCCHC14, ZDHHC11, ZDHHC7, ZFAND6, ZFAT, ZFP57, ZFPM1, ZFYVE21, ZFYVE28, ZIC1, ZIK1, ZMIZ1, ZNF155, ZNF2, ZNF215, ZNF22, ZNF226, ZNF227, ZNF236, ZNF324B, ZNF331, ZNF333, ZNF334, ZNF345, ZNF347, ZNF385D, ZNF410, ZNF414, ZNF438, ZNF439, ZNF444, ZNF480, ZNF516, ZNF521, ZNF528, ZNF552, ZNF578, ZNF598, ZNF608, ZNF649, ZNF667, ZNF696, ZNF771, ZNF790, ZNF793, ZNF843, ZSWIM2

Column: CTM2-12-e851-s004.xlsx-Suppl_Table_7-Unnamed_7
Genes (277): AADAT, ABHD5, ABI3, ACACA, ACER1, ACVR1B, ADGRG6, ADRA2A, AKAP1, AKAP12, AMD1, ANKRD13B, ANKRD52, ANXA2, API5, APOB, ARHGAP27, ARID5B, ARPP21, ASPG, ASPNAT, ATXN7L1, AVP, B4GALNT3, BCKDK, BLTP2, BLVRA, BNC1, BOLL, BTBD3, C5orf24, CABP7, CABYR, CACNA2D4, CADM1, CAND2, CARHSP1, CASD1, CASQ1, CCER2, CCN3, CCNE1, CD164L2, CD81, CDC42, CDH13, CFAP44, CFAP45, CHFR, CHST13, CHTF8, CLEC9A, CLIC5, CLPTM1, CNFN, CNOT4, COL11A2, COL9A3, COPE, CPA6, CSMD1, CTRC, CXXC5, CYP1A1, DAB1, DENND2D, DHX37, DIP2C, DIPK2A, DMTF1, DNAJB6, DYNC1H1, DYNC1I1, E2F8, EEF1AKMT1, EEIG1, EFCAB12, EHMT2, EPG5, EXO1, FAM133B, FAM53B, FARP1, FBRSL1, FEZ1, FGFRL1, FOXP1, FRAS1, FSCN2, FURIN, GAB4, GABBR1, GEM, GFI1, GHR, GNG7, GPR12, GPR6, GPR83, GPX5, HABP4, HEG1, HEYL, HIC1, HLA-DOA, HNRNPF, HOOK2, HOXC12, HOXD8, ICOSLG, IGF1R, IGFBP3, INF2, ISLR, ITM2C, KATNBL1, KCNB2, LAMB2, MAD1L1, MAEA, MAMSTR, MAP3K12, MAP3K13, MAP3K9, MAP4K4, MAPK4, MARCHF10, MARF1, MESP2, MGAT4C, MMP19, MOK, MPPE1, MPV17L, MROH6, MRPL52, MYO5B, NARS1, NDUFV2, NECTIN4, NEK6, NEURL4, NFIX, NKAIN2, NLGN1, NMT2, NOTCH4, NPAS3, NPTN, NR1H2, NREP, NRIP1, NSMAF, OLIG1, OSBPL1A, PACSIN1, PAQR5, PCSK2, PCTP, PDE1A, PHACTR2, PHF1, PHF14, PHGDH, PI4K2B, PIEZO1, PIGV, PITPNA, PIWIL1, PLCG1, PMPCB, POMGNT2, POP7, PPP2R5C, PPP4R4, PRELID2, PREX1, PRKCQ, PSMA5, PTGR3, PTPRN2, QRICH2, RAPGEF3, RARRES1, RASA3, RDX, RFC4, RGS12, RIN2, RNF126, RNF180, RNF39, RP1, RPF2, RREB1, SAMD14, SAMD5, SCD5, SCGB1D4, SCNN1A, SEC14L5, SERTAD3, SFSWAP, SH3PXD2A, SHANK2, SKAP1, SLC35F2, SLC38A4, SLC39A8, SLC44A1, SLC44A2, SLC45A4, SLCO1B3, SLITRK6, SMAD1, SOS1, SOSTDC1, SPAG1, SPATS1, SPIC, SPSB4, SRRM4, SSTR2, STAT5B, STK38, TACSTD2, TCF7L2, TENT4B, TEX30, TGIF1, THBS1, TLCD2, TMEM131L, TMEM229A, TMEM267, TMEM52, TMEM52B, TNFRSF11A, TNK2, TNRC18, TNXB, TP63, TPI1, TRIM27, TRIOBP, TRPC3, TSPAN15, TWIST1, TXNRD1, UBE2W, UHRF2, UNC13D, USP29, USP36, VAMP2, VAMP5, VENTX, VGLL3, VPS41, WASL, WDR31, WDR47, WDR88, WNT2B, WNT5B, ZBTB46, ZCCHC14, ZDHHC14, ZDHHC5, ZFPM2, ZNF112, ZNF211, ZNF215, ZNF423, ZNF454, ZNF804A, ZSWIM5

Column: CTM2-12-e851-s004.xlsx-Suppl_Table_8-Unnamed_10
Genes (90): AHRR, ALDH1L2, ALKAL1, ANPEP, ARHGEF10L, ARSA, AVPR1B, CALN1, CDC42SE2, CENPT, CFAP46, CHLSN, CNTNAP2, CRACDL, CSRNP1, CYB5R3, DLGAP1, DOCK2, DPYSL2, DTX1, EDARADD, ELFN2, EMILIN2, ERLIN1, F2RL3, FAM167A, FAM193A, FARS2, FOXA1, FURIN, GFI1, GIPC1, GYG1, HSPA12B, INTS3, IRF6, ITPK1, IVD, KCNA3, KIAA0513, KIRREL3, KLHL25, KRTAP1-5, KSR1, LETM1, LHFPL6, LITAF, LRRC14B, LZTS2, MAPK15, MICAL3, MIDEAS, NACAD, NBPF20, NOL4, NR4A1, PACS2, PDE10A, PGM2, PHACTR1, PIP5K1C, POLR1G, PRDM2, PRRT1, PRSS23, PRTFDC1, RARA, RCC2, RPTOR, SEL1L3, SEMA7A, SETBP1, SIAH3, SLC4A4, SLC52A3, SNED1, SPATA13, SRRM3, ST6GALNAC6, STAB2, TARS3, TMEM182, TUT1, UNC13D, UQCRH, VASH1, VEPH1, ZNF324B, ZNF528, ZNF594

Column: CTM2-12-e851-s004.xlsx-Suppl_Table_9-Supplemental_Table_9_-_Lifestyle_specific_Differentially_Methylated_Positions_DMPs_correlation_analysis
Genes (11): AHRR, ANPEP, F2RL3, GFI1, GIPC1, PRSS23, RARA, SLC4A4, SNED1, UNC13D, VASH1

Column: CTM2-12-e851-s004.xlsx-Suppl_Table_10-Unnamed_7
Genes (973): ABCA1, ABCC11, ABHD2, ABO, ACACB, ACR, ACTA1, ACVR1B, ACVR2A, ADAM8, ADAMTS10, ADAMTS2, ADAMTSL1, ADAP1, ADCY2, ADCY7, ADCY8, ADCY9, ADGRB1, ADGRD1, ADORA1, AGA, AGAP1, AGXT, AJAP1, AKAIN1, AKAP10, AKAP12, AKAP13, AKAP7, ALDH1A3, ALDH1B1, ALDH3A1, ALDH3A2, ALKAL2, ALKBH3, ALPP, ALX4, ANGPTL4, ANK2, ANKRD11, ANKRD2, ANKRD53, ANKS1B, ANO8, AP2A2, AP2B1, AP2M1, APBA2, APCS, APOB, ARHGAP11B, ARHGAP12, ARHGEF10, ARHGEF12, ARHGEF4, ARID5B, ARL4A, ARL6IP1, ARL9, ARMC3, ASCL2, ASIC2, ASPNAT, ASPSCR1, ASRGL1, ATG16L2, ATL2, ATP10A, ATP13A1, ATP2A2, ATP2B2, ATP6V1B2, ATP8A2, ATP9A, AXDND1, B3GNT6, B4GALNT4, BARHL2, BCAR1, BCL7A, BCLAF1, BID, BNIP1, BOC, BPIFA1, BRD2, BRF1, BRINP2, BST2, BSX, BTBD3, BTNL2, BUB3, C1QL2, C1QTNF6, C1orf115, C1orf94, C4orf36, C5orf63, CA10, CABYR, CACNA1E, CACNA1H, CACNA2D3, CACNA2D4, CALCA, CAMK2A, CAMK2B, CAMP, CAMTA1, CAP2, CAPZB, CARMIL3, CCDC138, CCDC184, CCDC185, CCDC32, CCDC61, CCHCR1, CCK, CCKBR, CCL27, CCN6, CCNL1, CCNP, CD248, CD300A, CD4, CD5L, CD70, CDH1, CDH16, CDH18, CDH22, CDH6, CDH8, CDHR1, CDHR2, CDK2AP1, CEACAM21, CELF4, CELF6, CENPF, CENPH, CEP295, CERCAM, CFAP100, CFAP126, CFAP161, CFAP36, CFAP410, CFAP46, CFAP70, CFAP74, CFD, CHCHD6, CHEK1, CHGA, CHID1, CHIT1, CHLSN, CHMP4C, CHMP6, CHMP7, CHRDL2, CHRNB1, CHST1, CLDN10, CLDN11, CLDN18, CLEC14A, CLEC9A, CLIP2, CLK2, CLU, CLVS1, CMBL, CNKSR1, CNNM4, COG3, COL11A2, COL1A1, COL24A1, COL26A1, COLEC11, COPS3, CPSF4L, CRCT1, CREB5, CSMD1, CTNNBIP1, CTRB1, CTRB2, CTSF, CUEDC1, CUX1, CXXC4, CYB5R2, CYBRD1, CYP1B1, CYP2J2, CYP51A1, CYTH1, CYTL1, DAAM2, DCLK3, DCPS, DDN, DEF8, DEFB132, DENND2D, DENND4A, DERA, DES, DGKG, DHTKD1, DIP2C, DISP3, DIXDC1, DLGAP2, DLL3, DNAH5, DNAH6, DNAH7, DNAJC16, DPYSL5, DSC2, DSC3, DTYMK, DUSP1, DUSP19, DUSP6, DZIP1, ECHDC3, ECRG4, ECT2L, EDEM2, EFNA3, EFS, EGR2, EGR3, EHHADH, EHMT2, EIF3H, EIF4G3, ELAVL4, ELF1, ELFN1, EML1, EML6, EMP1, ENAM, ENDOG, ENPEP, ENPP6, ENPP7, EPHA10, EPS8L1, EQTN, ERCC3, ERCC6, ERI1, ERICH1, ERMP1, ERN2, ESM1, ESR2, ESRRG, ESYT2, ETV4, ETV6, ETV7, EVX2, F2R, FAAP20, FABP6, FAM110A, FAM117A, FAM169A, FAM234B, FAM53A, FBP1, FBXL18, FBXL4, FBXL5, FBXO21, FBXO27, FBXO47, FCER1G, FDFT1, FERMT2, FGF12, FGFR2, FHIP2A, FHL2, FHL3, FLI1, FLNC, FLRT2, FMN1, FMOD, FOXA2, FOXE1, FOXL1, FOXP1, FRK, FRMD3, FRMD4A, FRMD6, FRMPD1, FRZB, FST, GABRA1, GABRB1, GABRG2, GAD1, GADL1, GAK, GAL3ST2, GALNT17, GALNT9, GARIN2, GATA2, GATA4, GATM, GET1, GET4, GFRA1, GIPR, GJC2, GK2, GLDC, GLI3, GLIS3, GLS2, GLTP, GLUL, GMNC, GMNN, GNAI3, GNAS, GNG4, GNG7, GOPC, GORAB, GORASP2, GPAT3, GPR160, GPR19, GPR35, GPR45, GPR61, GPRC5B, GPSM1, GRAMD1C, GRAMD2B, GRHL3, GRIA2, GRIK3, GRIN2C, GRM4, GSDMD, GTF2IRD1, GTF3A, GULP1, H1-7, H1-8, HABP2, HBP1, HCN2, HDAC4, HEBP2, HELZ2, HERPUD2, HES1, HES3, HEY1, HGF, HIBCH, HLA-DMB, HLA-DOA, HNF1B, HOPX, HOXA2, HOXC12, HOXC4, HOXC9, HOXD4, HPCAL1, HPGD, HRK, HS3ST4, HSPA2, HTR1A, HTR3A, HTR6, HYDIN, ID3, IFI27L2, IGSF21, IGSF9, IGSF9B, IKZF3, IL17F, IMPA1, INCENP, ING5, INHBB, INPP5A, INPP5B, INTU, IPCEF1, IRF2, IRF2BPL, IRS2, IRX1, IRX6, ISM1, IST1, ITCH, ITGA2B, ITGA9, ITLN1, ITPRIP, IZUMO1, JAG2, JAKMIP1, KATNB1, KAZN, KCNA7, KCNAB1, KCNC1, KCNC4, KCNK4, KCNK9, KCNN3, KCTD3, KDM2B, KDM8, KIAA0040, KIAA0319, KIF1B, KIF2B, KIRREL3, KLHDC4, KLHDC7B, KLHL14, KLHL30, KLHL31, KLHL40, KLK10, KLK3, KNDC1, KRT5, KRTAP17-1, LAMA1, LAMB4, LAYN, LCE3A, LCNL1, LDLRAD2, LEMD1, LEMD3, LETMD1, LGMN, LHFPL6, LHX4, LIMK1, LIN28A, LMTK2, LPCAT1, LRCH1, LRFN2, LRP1B, LRP5, LRP8, LRRC32, LRRC3B, LTBP3, LY6G5C, LYPD6B, LYRM4, MAD1L1, MANEAL, MAP2K2, MAP3K21, MAP3K8, MAP4K2, MARCHF1, MARCHF6, MARCKS, MB, MBP, MCF2L, MED27, MEF2C, MEIS3, METAP2, METRNL, MEX3B, MEX3D, MGAT5B, MGST1, MKI67, MKRN2, MLIP, MMADHC, MOB3B, MOK, MORC1, MPDU1, MRO, MRPS9, MT3, MTCH1, MTERF2, MTMR9, MUC4, MUC5B, MXRA8, MYH10, MYL6, MYLK, MYO7A, MYOD1, MYT1L, N4BP2L2, NACC2, NARS2, NAXD, NCAM2, NCF4, NCOR2, NDRG4, NDST1, NDUFA5, NDUFS5, NDUFS6, NEU4, NFAM1, NFIA, NFIB, NHLRC1, NKPD1, NKX2-4, NKX6-1, NLRC4, NOL4, NOS1AP, NOTCH4, NPAS3, NPHS2, NRG3, NRIP1, NRXN3, NSD2, NSMCE1, NTNG1, NTRK2, NTSR2, OBI1, OCA2, OLFM3, ONECUT2, ONECUT3, OR1I1, OR51A7, OR8B8, ORC2, OSBPL5, OTUD3, P2RX1, P4HA3, PAM, PARD3, PARP15, PARS2, PARVB, PASK, PAX6, PAX7, PCCA, PCDH20, PCDHB15, PCDHB16, PCDHB3, PCDHB4, PCDHB5, PCMTD1, PCSK1, PCSK2, PCSK5, PDE1B, PDE1C, PDE2A, PDE6B, PDE8A, PDK4, PDX1, PDZD2, PEBP1, PEG10, PEMT, PF4V1, PFKFB3, PGC, PHF2, PHF3, PHOX2A, PHYHIP, PIGO, PIK3CG, PILRB, PIM3, PISD, PKNOX2, PKP1, PKP3, PLAC8, PLCD1, PLCXD3, PLEC, PLEKHA6, PLEKHM2, PLPPR4, PNRC1, POMT2, PPARA, PPFIA2, PPM1L, PPOX, PPP1R13B, PPP1R13L, PPP2R2B, PPP2R5B, PRDM16, PRDM6, PRDM7, PRDM8, PRKACA, PRKAG2, PRKAR1B, PRKCZ, PROX1, PRR16, PRSS27, PRTFDC1, PRX, PSD3, PSEN2, PSMC3, PSMD13, PTER, PTGR1, PTH1R, PTP4A3, PTPN21, PTPN3, PTPRE, PTPRG, PTPRM, PTPRN2, PTPRR, PTS, PWP1, PWWP2B, PXDN, PYCR1, RAB21, RAB37, RAC1, RACGAP1, RAI1, RAI14, RANBP17, RARA, RASA3, RASL11B, RBBP8NL, RBFOX1, RBFOX3, RBM24, RBM42, RBM46, RCCD1, RCN1, RELA, REM2, RERE, RESF1, RFTN1, RGS16, RGS3, RHBDD1, RHOBTB3, RIMBP2, RIMS2, RIMS4, RNF150, RNF2, RNF214, RNPS1, ROPN1B, RORB, RPA2, RPH3AL, RPL27A, RPL3, RPRM, RPS6KA2, RPTOR, RTBDN, RYR1, SATB1, SBNO2, SCAND3, SCAP, SDAD1, SDHAF4, SDR16C5, SEC14L4, SEC23IP, SECISBP2L, SEL1L, SEMA5B, SENP7, SEPTIN3, SEPTIN9, SERPINA5, SESTD1, SEZ6, SF3B1, SGCA, SGCZ, SGMS2, SGSM1, SH2D3C, SH3BGR, SIK3, SIM1, SIPA1L1, SIRPB2, SIX1, SIX3, SKOR2, SLAMF8, SLC12A5, SLC13A3, SLC17A5, SLC17A9, SLC1A1, SLC1A7, SLC25A17, SLC25A24, SLC25A25, SLC25A26, SLC25A31, SLC2A12, SLC35A3, SLC35F3, SLC36A1, SLC38A1, SLC38A4, SLC39A13, SLC44A5, SLC47A2, SLC49A3, SLC4A11, SLC50A1, SLC5A10, SLC5A2, SLC6A1, SLC6A18, SLC6A19, SLC6A5, SLC7A10, SLC7A5, SLC7A7, SLC8A3, SLC9B2, SLCO3A1, SLFN12, SLITRK1, SLN, SLURP1, SMIM12, SMOC2, SMTNL2, SNAP91, SNAPC5, SND1, SNRPN, SNX29, SOCS3, SORCS2, SOS1, SOX1, SOX17, SPACA6, SPAG4, SPEM2, SPG7, SPICE1, SPINK2, SPMAP2, SPMAP2L, SPMIP3, SPNS1, SPNS3, SPON1, SPTBN2, SRGAP1, SRGN, SRP72, STARD13, STK10, STK25, STK32C, STMP1, STOM, STOX2, STPG2, STX3, STYXL2, SUSD3, SV2B, SYBU, SYNE4, SYNGR3, SYNPO, SYT1, SYT6, TAF4, TAF4B, TAGLN3, TAMALIN, TAS2R7, TBC1D14, TBC1D24, TBC1D4, TBCD, TBPL1, TBX2, TBX3, TBX4, TCF23, TCTN3, TDRD12, TDRD9, TDRKH, TDRP, TEAD1, TECPR2, TECR, TEKT5, TENM3, TEX14, TEX261, TEX29, TFAP2B, TFCP2, TGOLN2, THRA, TIPE1, TIRAP, TLE3, TLL2, TM4SF1, TM4SF18, TMEM109, TMEM144, TMEM179, TMEM200B, TMEM233, TNFAIP8, TNFSF4, TNK1, TNNT3, TNR, TNRC6B, TNRC6C, TNXB, TP53INP1, TP73, TPBGL, TPM1, TRIB2, TRIM10, TRIM14, TRIM15, TRIM2, TRIM40, TRIM47, TRIM7, TRIM9, TRIO, TRIP4, TRRAP, TSEN15, TSHZ3, TSLIG3A, TSNARE1, TTC34, TUBA8, TUBGCP5, TVP23A, TXNRD1, UBXN6, UEVLD, UNC13D, UNC5A, UNKL, UQCRB, URI1, UVSSA, VAC14, VARS2, VHL, VPS41, VPS4A, VSIG10, VSTM1, VWA5A, VXN, WDR19, WDTC1, WFDC1, WFDC2, WFIKKN2, WFS1, WIPF3, WNT3A, WNT5A, WNT7B, WT1, WWOX, XKR4, XPNPEP1, XXYLT1, XYLT1, YWHAZ, ZBTB17, ZC3H12D, ZDHHC17, ZDHHC4, ZDHHC7, ZDHHC8, ZFAT, ZFHX3, ZFP41, ZFYVE28, ZIC1, ZMIZ1, ZNF134, ZNF239, ZNF287, ZNF292, ZNF510, ZNF563, ZNF572, ZNF578, ZNF608, ZNF619, ZNF703, ZNF777, ZNF778, ZNF790, ZNF804A, ZNF841, ZNHIT3, ZSWIM5, ZYG11A

Column: CTM2-12-e851-s004.xlsx-Suppl_Table_11-Unnamed_7
Genes (55): ABCG1, ARHGEF3, ARPC3, B3GNT3, BNIP3, CCND2, CELSR3, CFAP45, CPT1A, CSNK1A1, DNAH8, EGLN3, EMC8, EMILIN3, EPCIP, FOS, FOXK1, GALNT2, GDF7, GPR139, GRB7, GRM7, GSE1, GTF3A, HID1, IAH1, IL32, ISOC2, KCNT1, KIAA0040, MEIOC, MUC4, MYORG, NR4A2, NRN1, NUBPL, PAX6, PF4, PGGHG, PKD2L2, POU6F2, PSMA8, RBCK1, RPLP1, RSPO2, SEMA4C, SIM1, SLC12A4, SPAG1, TNFRSF11A, TNNT1, TRIM69, VARS2, VWA7, YPEL1

Column: CTM2-12-e851-s004.xlsx-Suppl_Table_13-Unnamed_10
Genes (10): ANPEP, CALN1, EDARADD, F2RL3, KCNA3, MIDEAS, NOL4, PRSS23, SEMA7A, ZNF324B

Column: CTM2-12-e851-s004.xlsx-Suppl_Table_13-Unnamed_11
Genes (14): ANPEP, CALN1, CNTNAP2, EDARADD, F2RL3, FARSB, KCNA3, MIDEAS, NOL4, NUTF2, PRSS23, SEMA7A, ZNF324B, ZNF385D
